Gene lists read by software from the paper's tables and supplementary files (Rummagene). Names were converted to human gene symbols, whatever the organism studied; row order is not kept.

Genes (24): ACVR1B, ACVR2A, APC, ARID2, BRAF, CDKN2A, CNTN4, CTNNB1, ELF3, EPHA3, EPHA6, ERBB2, ERBB3, FBXW7, GNAS, KRAS, LOXHD1, RNF43, SLITRK5, SMAD4, SOX9, TGFBR1, TGFBR2, TP53
Column: v1.xml-Table_2-Gene

Paper: PMC5503303
